Paper: PMC7714502
Source: Rummagene, which extracts columns of genes from supplementary tables. Genes are given as human symbols even where the study used another organism, and not in the table's order.

Column: KTIB_8_1832877.nxml--TARGET_GENE_protein
Genes (7): CLDN2, MARVELD2, CLDN7, CLDN4, PPIB, OCLN, TJP1
